Gene lists read by software from the paper's tables and supplementary files (Rummagene). Names were converted to human gene symbols, whatever the organism studied; row order is not kept.

Genes (13): FOXP1, MYC, GATA2, EBF1, RBPJ, KLF1, SOX4, SMC3, BRCA1, EGR1, E2F2, HOXA9, GATA1
Column: 41598_2024_62850_MOESM1_ESM.pdf-6-TF

Genes (20): TMEM14B, FOXP1, CDCA7, ADD3, AIF1, EREG, TYMS, ITM2C, SEC63, MS4A3, S100A4, CRELD2, PIM1, CAPG, CSTB, NOP53, MPC2, AHSP, MEF2C, RGS1
Column: 41598_2024_62850_MOESM1_ESM.pdf-7-Marker_genes

Paper: PMC11137113
